Paper: PMC7748909
Gene lists read by software from the paper's tables and supplementary files (Rummagene). Names were converted to human gene symbols, whatever the organism studied; row order is not kept.

Column: BMRI2020-3075729.nxml--Gene_symbol
Caption: scores, which were considered key genes. The key genes are displayed (see Figure 6(b), **Table 2**  MCC method to calculate the key genes and their scores in the PPI networkKAT2BEZH2RUNX2COL1A1E2F3CBFBEGR2GATA6
Genes (8): CBFB, COL1A1, E2F3, EGR2, EZH2, GATA6, KAT2B, RUNX2
